Paper: PMC8160348 (part 2 of 3)
Source: Rummagene, which extracts columns of genes from supplementary tables. Genes are given as human symbols even where the study used another organism, and not in the table's order.

Column: 41598_2021_90701_MOESM2_ESM.xlsx-A549-Gene
Caption: Supplementary Table S1
Genes (1683): A4GNT AACS AAR2 ABCA1 ABCB5 ABCB6 ABCC5 ABCG1 ABHD15 ABHD18 ABHD2 ABHD4 ABTB3 ACAD10 ACAP1 ACAP3 ACKR3 ACOT9 ACP3 ACP6 ACTRT3 ACVR1 ADA ADAM19 ADAM21 ADAM33 ADAMTS15 ADAR ADCY1 ADCY5 ADGRE1 ADGRG1 ADHFE1 ADI1 ADNP2 ADPRH AFF1 AGFG1 AGO2 AGR2 AHNAK AHNAK2 AJM1 AK3 AK7 AKAP10 AKAP13 AKAP19 AKAP8 AKIRIN1 AKR1A1 AKR1B1 AKR1C4 ALDH16A1 ALDH3B1 ALDOB ALDOC ALKBH8 ALPL AMBRA1 AMDHD2 AMIGO2 AMN ANKEF1 ANKH ANKK1 ANKMY2 ANKRA2 ANKRD11 ANKRD31 ANTKMT ANTXR1 ANXA3 ANXA4 ANXA5 AOX1 AP1M2 AP3B1 AP5Z1 APC2 APOBR APOE APOH APOL1 APOL6 ARCN1 ARFGAP2 ARFGEF2 ARHGAP1 ARHGAP11B ARHGAP24 ARHGEF18 ARHGEF5 ARID1B ARL4C ARMH4 ARPC4 ARR3 ARSD ART5 ASB1 ASIC3 ASPH ASS1 ASTE1 ASXL2 ATF1 ATG13 ATG16L2 ATMIN ATP2A1 ATP6V0D1 ATP6V1C2 ATP8B1 ATP9A ATP9B ATRN ATXN1 ATXN7L3B AURKA AUTS2 AVIL B2M B3GNT2 B4GALNT4 BABAM2 BANF1 BATF2 BBC3 BBIP1 BCAT2 BCCIP BCL11A BCL11B BCL2A1 BCL2L2 BCL7C BEST3 BEX2 BEX3 BMF BMPER BNIP3 BOLA1 BORCS6 BPIFA1 BRAP BRCA1 BRD1 BRD4 BRF2 BRPF3 BSCL2 BST2 BTBD9 BTG3 BTN3A2 BTNL9 C10orf62 C10orf90 C10orf95 C16orf46 C1QTNF6 C1R C1S C1orf116 C1orf53 C20orf204 C21orf58 C22orf39 C2CD2 C2CD4C C2orf68 C3 C5 C5AR2 C7orf25 CA11 CA9 CABLES1 CACHD1 CACNA1C CACNA1G CACYBP CADM1 CALCOCO1 CALD1 CAMKK1 CAMKMT CAMTA1 CAPN13 CARD14 CARD16 CARS2 CASP7 CASP8 CASZ1 CBFA2T2 CBX1 CCDC117 CCDC127 CCDC150 CCDC17 CCDC177 CCDC185 CCDC42 CCDC61 CCDC66 CCDC77 CCDC85A CCL20 CCL24 CCL5 CCNB1IP1 CCNT2 CCNYL1 CCR10 CCT5 CD160 CD163L1 CD247 CD27 CD274 CD300C CD302 CD37 CD55 CD63 CD82 CDAN1 CDC26 CDC6 CDCA3 CDCP1 CDH1 CDH15 CDH4 CDIN1 CDK13 CDK17 CDK2 CDK4 CDKN1B CDKN2C CDRT15 CEACAM16 CEBPZ CEMIP2 CEMP1 CEP152 CEP55 CEP63 CEP76 CEP95 CERK CERKL CFB CFH CGB2 CH25H CHAC1 CHAD CHAMP1 CHEK2 CHGA CHMP2A CHMP4C CHRNB4 CHST15 CHST3 CHST5 CHST6 CIB1 CIMAP1B CIMAP3 CIT CLCN6 CLCN7 CLDN1 CLDN14 CLDN4 CLIC2 CLIP3 CLN3 CLN8 CLNS1A CLTA CLVS1 CMPK2 CNIH3 CNNM3 CNOT10 COA8 COBL COG2 COIL COL1A1 COL20A1 COL24A1 COL4A4 COMMD4 COMMD9 COPE COPRS COPS9 COQ5 COQ6 COQ8A CORO1B CORO2B CORT COX4I1 COX8A COXFA4L3 CP CPA4 CPZ CRACR2B CRAMP1 CREM CRYGN CSF3 CSGALNACT1 CSNK2A1 CSTB CTCFL CTH CTNNAL1 CTR9 CTSC CTSS CTSW CTTNBP2 CUL3 CWC15 CWF19L2 CXCL1 CXCL10 CXCL2 CXCL3 CXCL5 CXCL8 CYB561D1 CYB5A CYB5R2 CYB5R5 CYP19A1 CYP24A1 CYP2C18 CYP2S1 CYP4F11 CYRIB CYSRT1 CYSTM1 DALRD3 DCAF5 DCDC1 DCST2 DCTN3 DCTN5 DDA1 DDIT3 DDX1 DDX39A DDX46 DDX5 DDX60 DDX60L DEMA1 DENND11 DENND2B DGKQ DHDDS DHRS1 DHRS3 DHX15 DIP2A DIP2C DISC1 DISP2 DKK1 DLEU7 DLGAP4 DLL4 DMAC1 DMC1 DMD DNAJA1 DNAJB11 DNAJB2 DNAJC2 DNAJC21 DNAJC7 DNAJC8 DNER DONSON DPM1 DPYSL3 DRD1 DTX3L DUS3L DUSP16 DUSP3 DYNLT4 DYRK1B DYSF EAF2 EBI3 EDN1 EDRF1 EEIG1 EEPD1 EFEMP1 EFHB EFNA2 EGFLAM EGR1 EHBP1 EHF EIF2AK1 EIF2AK2 EIF2AK4 EIF2S2 EIF4E EIF5B ELAC1 ELL2 ELOVL3 ELOVL6 ENG ENPP3 ENPP5 ENTREP2 EOLA1 EP400 EPHB3 EPSTI1 ERAP1 ERAP2 ERCC6L EREG ERRFI1 ESF1 ESPNL ESR2 ETFDH ETS2 ETV7 EVA1C EVX1 EXO1 EXO5 EXOC4 EXOC8 EXOSC9 F13A1 F8A1 FA2H FAM110A FAM114A2 FAM131B FAM168B FAM174B FAM241A FAM43B FAM76A FANCI FAT1 FAT2 FAU FBXL2 FBXL4 FBXL8 FBXO10 FBXO24 FBXW4 FBXW9 FCER1G FDX1 FDXR FGA FGB FGG FGL1 FHL1 FILIP1 FIP1L1 FIZ1 FKBP14 FLCN FLRT2 FLT3LG FLVCR2 FMO1 FN1 FNDC1 FNIP2 FOXD4 FOXD4L3 FOXK1 FRMD3 FRMD4B FRMD8 FRRS1 FSTL1 FTL FUT2 FZD6 G3BP1 GAB2 GABARAP GABARAPL1 GABPB1 GABRA5 GADD45GIP1 GAL GALNT11 GALNT5 GALNT9 GATD1 GBA1 GBE1 GBP1 GBP3 GCAT GCC1 GDPD1 GDPGP1 GEM GGN GGNBP2 GIGYF1 GINS2 GJA1 GJD3 GLA GLI4 GLMP GLP2R GLUL GMPR2 GMPS GNE GNG10 GNG3 GNGT2 GNL3L GNPDA1 GNPTG GNRHR GPCPD1 GPR156 GPR176 GPR27 GPR39 GPRC5C GREM1 GRIN2C GRIP2 GRSF1 GSDMC GSPT2 GSTCD GSTZ1 GTF2E2 GTPBP10 H2AC14 H2BC13 H2BC14 H2BC15 HAGH HAPLN2 HAPLN3 HAS2 HDAC2 HDAC4 HDAC5 HECTD3 HECTD4 HELZ2 HERC1 HERC2 HERC4 HERC5 HERC6 HES1 HES6 HEXA HHIP HIF1A HILPDA HINT3 HIPK2 HLA-B HLA-C HLA-F HMG20B HMGXB4 HNRNPA0 HNRNPA2B1 HNRNPD HNRNPDL HNRNPH1 HNRNPR HNRNPU HOGA1 HOXA10 HOXA3 HPCA HPN HPS1 HRH1 HS1BP3 HSCB HSD11B1 HSD17B3 HSD17B4 HSP90B1 HSPA4 HSPA5 HSPA9 HSPB8 HTATSF1 HTR1D HTRA2 HTT HYKK IARS2 ICAM1 ICMT ID1 IDO2 IDS IFFO1 IFI16 IFI27 IFI35 IFI44 IFI44L IFI6 IFIH1 IFIT1 IFIT2 IFIT3 IFIT5 IFITM1 IFITM10 IFITM2 IFITM3 IFNAR2 IFNGR1 IFT22 IFT25 IFT81 IGFBP1 IGFBP3 IGLON5 IGSF9B IL1A IL1B IL32 IL34 IL3RA IL4I1 IL6 IL6R IL7R IMMP1L INA ING2 INPP4A INPP5E INSIG1 INTS6 IPMK IPO13 IQGAP3 IRF7 IRF9 ISCU ISG15 ISG20 ISM2 ITFG1 ITGA11 ITGAM ITGB1 ITPKC ITPRIPL2 IWS1 JRK KANK3 KANSL3 KBTBD4 KCNAB2 KCNC4 KCNE2 KCNE3 KCNG2 KCNG3 KCNH1 KCNJ2 KCNJ6 KCNK13 KCNMA1 KCNN2 KCNT2 KCP KCTD15 KCTD19 KCTD20 KCTD6 KCTD7 KDELR2 KDM4B KIAA1217 KIAA1614 KIFBP KIN KIRREL2 KIRREL3 KLC4 KLF10 KLF5 KLHDC7A KLHDC9 KLHL13 KLHL21 KLHL35 KLK6 KLRG1 KRT14 KRT18 KRT222 KRT32 KRT4 KTN1 KYNU L3MBTL1 LACTB LAMA3 LAMB3 LAMP3 LAP3 LAPTM4B LARS1 LBH LCN15 LCN2 LDHA LEFTY1 LENG8 LETM2 LETMD1 LFNG LGALS3BP LGALS7B LGALSL LGI2 LIMD2 LIMS1 LLGL2 LMCD1 LMTK2 LONRF2 LPIN1 LPIN2 LRFN4 LRMDA LRRC17 LRRC4B LRRC57 LRRN3 LSS LTA4H LTB4R LTB4R2 LTBP1 LTV1 LY6K LY9 LYSET MAFA MAFB MAFG MAGEB6 MAL2 MALSU1 MANF MANSC4 MAP2 MAP3K14 MAP3K8 MAP4K3 MAP6 MAPK4 MAPRE3 MARCHF4 MARF1 MASP2 MASTL MATN2 MAVS MBD2 MBD3 MBP MCFD2 MCM10 MCMBP MCRIP1 MCTS2 MCU MDGA1 MED12L MED6 MEGF6 MEI1 MEPCE METRN METTL22 MEX3B MFNG MGAT4B MICB MIF4GD MILR1 MIMS1 MINDY1 MIOS MIX23 MKKS MLLT3 MLXIPL MMD MMP10 MMP17 MMP23B MMP28 MNAT1 MND1 MNS1 MNT MORC4 MPC1 MPDU1 MPHOSPH9 MPV17 MREG MRPL33 MRPL37 MRPL44 MRPS31 MRPS33 MRTFB MSH2 MSH6 MSI2 MSL1 MSMP MTA3 MTERF3 MTMR11 MTMR12 MTNAP1 MTRFR MTX2 MUC13 MVK MVP MX1 MXD1 MXD3 MXI1 MXRA8 MYBL1 MYD88 MYEOV MYO1B MYO1H MYO7A MYO7B MZF1 MZT1 MZT2A MZT2B N4BP1 NACC2 NALCN NANOS1 NARF NAV1 NAV2 NBEAL2 NCAPG2 NCBP2 NCF2 NCMAP NCOA7 NCR3LG1 NDOR1 NDRG4 NDUFA2 NDUFAF7 NDUFB2 NDUFB8 NDUFV2 NECAB2 NEFL NEU1 NEURL1B NEURL3 NFATC1 NFATC2 NFE2L3 NFKBIA NFYB NFYC NGF NHLRC4 NIPAL3 NIPAL4 NKD2 NKIRAS1 NKRF NKX2-1 NLK NLRC5 NNMT NOA1 NOL3 NOL7 NOP58 NOS2 NOSTRIN NOTCH4 NOTO NOX1 NOXO1 NPAS1 NPC1 NPC2 NPR1 NPTX1 NPY5R NR0B1 NR2C2 NRBF2 NRDC NRDE2 NRN1L NSF NT5C2 NT5DC2 NTNG2 NUAK1 NUCB2 NUDT10 NUDT14 NUDT16 NUDT17 NUFIP1 NUMB NUMBL NUP153 NUP54 NUP58 NUP62CL NUPR1 NYAP1 NYAP2 OAS1 OAS2 OAS3 OASL OAZ2 OCRL ODAPH OFD1 OLR1 OMP OPHN1 OR2B6 ORC2 OSGIN1 OTUD7A OTULINL P2RX3 P2RY2 P2RY6 PAAF1 PABPC4 PADI2 PAG1 PAICS PAIP1 PAIP2B PAM PANX2 PAPLN PAPPA PAQR5 PAQR6 PAQR9 PARP10 PARP12 PARP14 PARP9 PAX6 PAX9 PBX2 PBXIP1 PCDHA10 PCDHA11 PCDHA12 PCDHAC1 PCDHGA4 PCDHGB4 PCDHGB5 PCDHGB7 PCDHGC3 PCGF6 PCNA PCNX2 PDE10A PDE1A PDE4B PDE8B PDIA3 PDK4 PDLIM5 PDPR PDRG1 PDXK PDZD8 PDZK1 PEMT PEPD PER3 PEX10 PEX11G PEX39 PFKFB2 PGCKA1 PGK1 PGPEP1 PHAF1 PHB1 PHF10 PHF11 PHF14 PHF19 PHLDB1 PHLDB2 PI3 PIAS1 PIAS4 PIK3R3 PIP4K2A PIP4P1 PIP5K1A PIR PITHD1 PKD1L2 PLA2G4A PLA2G4C PLA2G6 PLAG1 PLAUR PLB1 PLBD1 PLCXD2 PLD2 PLEC PLEKHA2 PLEKHA4 PLEKHA6 PLEKHA7 PLEKHB2 PLEKHG6 PLEKHG7 PLEKHJ1 PLEKHM1 PLIN2 PLK2 PLSCR1 PLTP PLXNA2 PMCH PMEPA1 PMF1 PML PMP22 PNISR PNMA2 PNN PNO1 PNPO PNPT1 PODNL1 PODXL POGK POGLUT1 POGLUT2 POLB POLD3 POLE4 POLG2 POLR2A POLR2M POLR3G POMK POU3F3 PPARG PPAT PPIG PPIL2 PPIP5K1 PPM1H PPP1R13B PPP1R1A PPP1R1C PPP1R3B PPP1R3E PPP3CC PRADC1 PRAME PRAP1 PRELID1 PRELID2 PRIMA1 PRMT2 PRODH PRPF18 PRPF38B PRPF4 PRPH2 PRPS2 PRR13 PRR18 PRR5L PRRT2 PRRT3 PRSS21 PRSS53 PRXL2C PSAP PSIP1 PSKH1 PSMB8 PSMC5 PSMD1 PSMD6 PSMD7 PSME1 PSME2 PSMG4 PSORS1C2 PSPH PSTPIP1 PTCH2 PTER PTGR1 PTGR2 PTGR3 PTGS2 PTK2 PTPN12 PTPN18 PTPN2 PTRHD1 PTTG1IP PUM3 PXDN PXMP4 PYGM QDPR QNG1 R3HDM1 RAB36 RAB3IL1 RAB40B RABEP2 RABGEF1 RABGGTA RAD23B RAD9A RAI14 RAI2 RALA RALGPS1 RALY RAP1GAP RARRES1 RASAL2 RASEF RASGEF1B RASGRF1 RBBP6 RBBP7 RBL1 RBM17 RBM22 RBM26 RBM39 RBP4 RCOR2 RDX REC8 RELL1 RETSAT REV1 REXO2 RFC3 RFC4 RFC5 RFWD3 RGS10 RGS17 RHBDL2 RHOB RHOBTB2 RHOD RIGI RIN2 RIOK1 RIPK2 RIPK3 RIPOR3 RIPPLY3 RNF103 RNF145 RNF149 RNF185 RNF2 RNF217 RNF224 RNF31 RNF44 RNF8 RNFT2 RNPEPL1 ROBO4 ROGDI RPF1 RPL10 RPL3 RPL9 RPLP0 RPS19BP1 RPS6KB2 RPSA2 RRAGC RRAGD RRP8 RSAD2 RSRC2 RTN4R RUMY4 S100A16 S1PR3 SAA1 SAMD9 SAMD9L SAMHD1 SAPCD2 SARNP SASH3 SAT1 SAT2 SATB1 SAXO4 SCLT1 SCN5A SDF2 SDHB SEC23B SELPLG SEMA3A SEMA3C SERAC1 SERBP1 SERPINA3 SERPINB3 SERPINB4 SERPINB7 SERPINE1 SERPING1 SESN2 SET SETD1B SF3A3 SF3B6 SFN SFRP5 SFT2D3 SFXN2 SFXN3 SGK2 SH2B3 SH3PXD2A SHANK1 SHC2 SHFL SHISAL2B SHOX2 SHQ1 SIPA1 SIRPA SIRT7 SIX4 SLC10A7 SLC11A2 SLC13A4 SLC16A3 SLC16A8 SLC18B1 SLC1A4 SLC22A3 SLC24A4 SLC25A12 SLC25A18 SLC25A25 SLC25A3 SLC25A48 SLC25A51 SLC26A11 SLC27A2 SLC2A3 SLC34A2 SLC35A4 SLC35E2B SLC35F6 SLC36A1 SLC37A2 SLC37A4 SLC38A7 SLC48A1 SLC51B SLC67A1 SLC6A16 SLC6A6 SLC9A3 SLFN11 SLFN12 SLFN5 SLPI SLTM SLU7 SMARCA1 SMARCA5 SMARCE1 SMC3 SMDT1 SMG8 SMIM13 SMIM29 SMIM3 SMIM5 SMPD1 SMPD3 SMS SMTNL1 SMUG1 SNAP25 SNED1 SNIP1 SNN SNORC SNX8 SOCS6 SOD2 SORL1 SP100 SP110 SP140L SP5 SPARC SPATA12 SPATA21 SPATS2 SPIN4 SPINK1 SPOCK3 SPRED3 SPRY2 SPRY4 SPSB4 SPTBN1 SQSTM1 SRD5A1 SRGAP2 SRGN SRPK3 SRSF10 SRSF5 SRSF7 SSTR4 ST6GALNAC5 STAG3 STAT1 STAT2 STAT4 STC1 STEAP1 STK17A STK31 STK35 STON1 STOX2 STRIP1 STRIP2 STT3B STX1B STX3 STX6 SUB1 SULT2B1 SUMF1 SUMO2 SUPT16H SUPT7L SUSD1 SUSD2 SUSD5 SUSD6 SYCP2L SYK SYNE1 SYNM SYP SZT2 TAB2 TACC2 TAF1A TAF1C TAF6L TAGLN TAGLN2 TALDO1 TANK TAP2 TBC1D16 TBC1D7 TBL3 TBXAS1 TCAP TCEANC2 TCIM TCN1 TCN2 TCP1 TCTA TDRD12 TDRD5 TDRD7 TEKTIP1 TENM4 TENT4A TEP1 TERB1 TERF2IP TES TESC TESK2 TET3 TEX9 TFPI2 TGFBR2 TGFBR3 TGM4 TGOLN2 TGS1 THAP1 THEM4 THEMIS2 THOC7 THPO TIAL1 TICAM2 TIGD7 TIMM50 TIMP2 TIPE3 TJP2 TLCD2 TM4SF20 TMC1 TMCC1 TMEM116 TMEM129 TMEM130 TMEM147 TMEM150B TMEM179 TMEM182 TMEM208 TMEM266 TMEM268 TMEM37 TMEM38A TMEM41A TMEM42 TMEM50A TMEM86A TMEM88 TMEM8B TMEM91 TMPO TMX4 TNFAIP3 TNFRSF10D TNNI3 TNRC6B TNRC6C TNS4 TOB1 TOE1 TOMM34 TP53AIP1 TP53I11 TP53I3 TPBG TPK1 TPM4 TPRG1L TRABD2B TRAPPC6A TREH TRIB1 TRIB3 TRIM14 TRIM21 TRIM25 TRIM36 TRIP6 TRPM2 TRPV1 TRPV2 TSC1 TSC22D1 TSC22D3 TSGA10 TSLIG2 TSNARE1 TSPAN1 TSPO TSR1 TST TTC1 TTC13 TTC39B TTLL3 TULP3 TWSG1 TXLNG TYMP UAP1L1 UBA7 UBAC2 UBE2L6 UBE3D UBIAD1 UBXN10 UCHL1 UGT1A7 UGT2A3 ULK1 UNC79 UNKL UPF3A UPP1 UQCC5 UQCRB URI1 URM1 USP14 USP18 USP22 USP27X USP3 USP33 USP44 USP48 UTP11 UTP14A UTP18 VASH1 VASN VAT1 VEGFC VGLL4 VIM VIPR1 VMA12 VPREB3 VPS11 VPS18 VPS33B VPS35L VPS37C VSTM1 VWA2 VWA8 WAC WARS1 WBP2 WBP4 WDR27 WDR3 WDR43 WDR45 WDR64 WDR73 WDR76 WDR81 WDR83OS WNK4 WNT4 WNT5B WNT9A WT1 XAF1 XKR6 XRN2 YAF2 YPEL1 YPEL2 YTHDC1 YWHAB ZAR1 ZBED1 ZBTB35 ZC3H14 ZC3H3 ZC3HAV1 ZCCHC10 ZCCHC7 ZDHHC6 ZFHX3 ZFP28 ZFTA ZFTRAF1 ZFYVE26 ZHX2 ZKSCAN1 ZKSCAN5 ZNF114 ZNF141 ZNF154 ZNF160 ZNF184 ZNF208 ZNF219 ZNF239 ZNF286A ZNF324B ZNF326 ZNF341 ZNF367 ZNF410 ZNF430 ZNF467 ZNF469 ZNF518B ZNF528 ZNF543 ZNF547 ZNF555 ZNF558 ZNF575 ZNF586 ZNF623 ZNF624 ZNF680 ZNF766 ZNF774 ZNFX1 ZNG1B ZNRF3 ZSCAN18 ZSCAN30 ZSWIM5 ZXDC

Column: 41598_2021_90701_MOESM2_ESM.xlsx-Correlations-Unnamed_0; 41598_2021_90701_MOESM2_ESM.xlsx-p-value-Unnamed_0
Caption: Supplementary Table S1
Genes (30): ACE2 CCL20 CCL24 CCL5 CCN2 CSF2 CSF3 CXCL1 CXCL2 CXCL5 CXCL8 EGF FGF1 HBEGF HDGF IL17A IL1A IL1B IL23A IL32 IL33 IL34 IL6 LIF NGF PDGFB TGFA TMPRSS2 VEGFA VEGFC

Column: 41598_2021_90701_MOESM5_ESM.xlsx-Cluster_a-Gene
Caption: Supplementary Table S4
Genes (2042): ABCA1 ABCC1 ABCC3 ABCC4 ABHD10 ABHD17A ABHD17B ABI3BP ABL2 ABLIM2 ABLIM3 ABT1 ACCS ACIN1 ACO1 ACOT9 ACP1 ACSL6 ACSM3 ACTA2 ACTL6B ACTN1 ACTN3 ACTN4 ACTR3 ACTR6 ACVR1 ACVR2B ACYP1 ADAM10 ADAM12 ADAM22 ADAM9 ADAMTS1 ADAMTS12 ADAMTS16 ADAMTS6 ADAMTS9 ADCY1 ADCY7 ADCY9 ADGRE1 ADGRG6 ADGRL1 ADGRV1 ADH5 ADHFE1 ADNP ADPGK ADRB2 ADTRP AFAP1L1 AGA AGAP1 AGFG1 AGMO AGO2 AGRN AGTRAP AHCY AHNAK AHNAK2 AHR AJUBA AKAP1 AKAP7 AKR1B1 AKR1B10 AKR1B15 AKR1C1 AKR1C2 AKR1C3 AKR1D1 ALDH3B1 ALKBH7 ALMS1 ALPK1 ALPK2 AMIGO2 AMOTL2 ANGPTL4 ANKH ANKRD1 ANKRD29 ANKRD46 ANKRD49 ANKS1A ANO4 ANO6 ANTXR1 ANXA1 ANXA10 ANXA2 ANXA4 ANXA5 ANXA7 AOX1 AP1G2 AP1S3 AP3B2 AP5M1 APCDD1 APEX1 APLP2 APOBEC3C APOL1 APOL2 APOL3 ARAP3 ARF4 ARHGAP18 ARHGAP19 ARHGAP24 ARHGAP26 ARHGAP29 ARHGAP32 ARHGAP39 ARHGAP42 ARHGEF28 ARID1A ARID3A ARID3B ARL1 ARL6IP5 ARMC6 ARMC9 ARPC1B ARPC2 ARRB2 ARSB ARSD ARSJ ARSL ARTN ARVCF ASB9 ASCC1 ASCL2 ASF1B ASNS ASPH ASPHD1 ASPRV1 ASTE1 ATAD2 ATAD2B ATAD5 ATG4D ATL3 ATOH7 ATP10A ATP2A3 ATP2B2 ATP5ME ATP6V0E1 ATP6V1A ATP6V1C2 ATP6V1G2 ATP9B ATXN7L2 AUNIP AUTS2 AXL AZIN1 B2M B3GALT2 B4GALNT4 B4GALT1 BABAM2 BACE2 BACH2 BAG3 BANK1 BAZ2A BCAR1 BCAR3 BCL11A BCL2A1 BCL2L2 BCL3 BCL9L BCOR BDH1 BDH2 BDNF BEND3 BET1 BEX2 BFSP1 BHLHE40 BHMT2 BICC1 BICDL2 BIN1 BIRC2 BIRC3 BLCAP BLM BLVRA BLVRB BLZF1 BMP1 BMP7 BMPR1B BNC2 BNIP2 BRD1 BRME1 BRSK2 BSPRY BST1 BST2 BTG2 BTN3A2 C11orf68 C14orf93 C15orf61 C16orf46 C17orf75 C19orf25 C1QTNF3 C1R C1S C1orf21 C1orf210 C1orf226 C2CD5 C2orf68 C3 C3orf70 C5orf15 C5orf22 C8orf58 C8orf82 CA12 CA2 CA8 CABLES2 CACNA1B CACNA2D2 CACNG4 CADPS CALD1 CALU CALY CAMK2N2 CAMSAP3 CAP1 CAPG CAPN2 CARD10 CARD11 CARD16 CARD6 CASKIN1 CASP1 CASP10 CASP2 CASP4 CASP8 CASP8AP2 CASTOR1 CASZ1 CATSPER1 CATSPER2 CAV1 CAV2 CAVIN1 CAVIN2 CAVIN3 CBFA2T2 CBX2 CCDC102A CCDC120 CCDC14 CCDC142 CCDC198 CCDC68 CCDC80 CCDC88C CCDC9B CCL2 CCL20 CCL5 CCN1 CCN2 CCN5 CCNB1IP1 CCNE2 CCNF CCNJ CCNYL1 CCPG1 CD109 CD151 CD320 CD40 CD44 CD58 CD59 CD63 CD70 CD74 CDC25A CDC34 CDC42EP4 CDC50A CDC50B CDCP1 CDH24 CDH6 CDK1 CDK2 CDK5R1 CDK8 CDKN2A CDR2L CDT1 CEBPD CEL CELF5 CELSR1 CENPV CEP68 CEP85 CEP89 CEP97 CERS6 CFB CFH CFI CFLAR CHAF1A CHD4 CHD5 CHD6 CHD7 CHERP CHGA CHN2 CHPF2 CHRNA3 CHST11 CHST15 CHST3 CHTF18 CIB1 CIPC CIRBP CITED1 CITED4 CKAP4 CKB CLCF1 CLDN1 CLDN23 CLDN3 CLEC2B CLEC4E CLIC1 CLIP1 CLIP4 CLK2 CLMP CLN8 CLU CMPK1 CMTM3 CNBP CNDP2 CNEP1R1 CNKSR2 CNTNAP2 COL12A1 COL13A1 COL18A1 COL27A1 COL4A1 COL4A2 COL5A1 COL6A1 COL6A2 COL7A1 COL8A1 COPB1 COPG2 COPS3 COPZ2 COQ3 COQ8A CORO1A COTL1 COX17 COX6C COXFA4L3 CP CPEB2 CPEB3 CPLX1 CPM CPNE8 CPSF7 CRACD CRACDL CREB3L2 CREB3L4 CREB5 CRIM1 CRMP1 CRTAP CRYBG2 CRYZ CSE1L CSF1 CSF2 CSGALNACT1 CSTF1 CTBS CTCF CTNNA2 CTSB CTSC CTSD CTSL CTSO CTSS CTSZ CTTN CX3CL1 CXADR CXCL1 CXCL2 CXCL3 CXCL5 CXCL6 CXCL8 CYBA CYLD CYP1A2 CYP1B1 CYP24A1 CYP4F11 DAAM1 DAB2 DACH1 DAPL1 DAW1 DBF4 DBP DCAF11 DCAF12 DCAF16 DCAF7 DCBLD1 DCBLD2 DCTN4 DCUN1D2 DCXR DDHD1 DDIT4L DDX11 DDX39A DDX49 DDX60 DDX60L DEGS1 DEK DENND2B DENND3 DENND5A DFFB DGAT2 DGKG DGKZ DHPS DHRS11 DHRS2 DHX15 DHX35 DHX9 DICER1 DIDO1 DKK3 DLL1 DLL4 DLX5 DLX6 DMAC2L DNA2 DNAJB4 DNAJB6 DNMT1 DOCK2 DOLPP1 DOP1A DOT1L DPF1 DPH7 DPY19L1 DPY30 DPYD DPYSL5 DRAM1 DRAP1 DRC12 DSCC1 DSE DSP DSTYK DTNB DTNBP1 DUS3L DUSP1 DUSP2 DUSP26 DUSP28 DUSP3 DUSP5 DVL2 DYNC1I1 DYRK1A E2F1 E2F2 EAF1 EBAG9 EBI3 ECE1 ECSIT EDN1 EEFSEC EFCAB3 EFEMP1 EFEMP2 EFHB EFNA3 EFNA5 EFR3B EGF EGFR EGR4 EHBP1L1 EHD1 EHD2 EHMT1 EIF2AK4 EIF2B5 EIF4A1 EIF4EBP2 ELAPOR2 ELAVL3 ELFN2 ELK3 ELL2 ELL3 ELOF1 EML5 EML6 EMP3 EMSY ENG ENHO ENSA EOGT EPAS1 EPB41 EPC2 EPCAM EPDR1 EPHA10 EPHA2 EPHB3 EPPK1 ERAP1 ERAP2 ERGIC1 ERH ERI1 ERICH6 ERRFI1 ESPL1 ESPN ESRP1 ETS1 EVA1B EVI2A EXOC5 EXT1 EXT2 EYA2 EZH2 F2RL2 FADD FAH FAM107B FAM110A FAM114A1 FAM117B FAM162A FAM184A FAM217B FAM222A FANCE FANCG FANCI FANCL FARP2 FARSA FAS FAT1 FAT4 FBN1 FBRSL1 FBXL16 FBXO17 FBXO41 FBXO45 FBXO46 FBXO5 FBXW7 FCGR3B FEM1A FEZ2 FGD3 FGD6 FGF2 FHIP2A FHOD1 FIGNL1 FKBP14 FKBP4 FLNA FLNB FMNL1 FN1 FNDC3B FNDC4 FNDC5 FOSL1 FOSL2 FOXD3 FOXL1 FOXRED2 FRAT2 FRK FRMD6 FRS3 FSTL1 FSTL3 FTH1 FTL FUS FUT1 FZD2 FZD3 G0S2 G6PD GADD45G GAL3ST1 GAL3ST4 GALNS GALNT10 GALNT2 GALNT7 GARIN5A GATAD2B GBA2 GBP1 GBP2 GBP3 GCDH GCH1 GCLM GCNT2 GCNT3 GDAP1 GDF9 GEM GEMIN2 GFPT2 GGCT GGCX GID8 GIGYF1 GIMAP2 GINS1 GINS2 GIT2 GJA1 GLB1L2 GLCCI1 GLG1 GLI2 GLIPR1 GLIS2 GLIS3 GLRX GLRX5 GLS GLS2 GLT8D2 GLUL GMEB2 GNA12 GNAO1 GNAS GNAZ GNG11 GNG12 GNG4 GNS GOLGA3 GOLGA8A GPATCH11 GPC2 GPC3 GPC6 GPHN GPR39 GPR68 GPX8 GRHL1 GRM4 GSAP GSDME GSE1 GSK3B GTF2E2 GTF2H1 GTF3C5 GTPBP3 H1-0 H1-10 H1-4 H2AC20 HACD1 HADH HAUS5 HAUS8 HAVCR1 HCFC1 HCN3 HDAC5 HDAC7 HDGFL2 HDHD5 HEATR5B HECW1 HEG1 HERPUD2 HES6 HEXA HFE HGD HHIPL2 HIBADH HIC2 HILPDA HINT2 HIRIP3 HKDC1 HLA-A HLA-DMA HLA-DMB HLA-DPA1 HLA-DRA HLA-E HMCES HMGB1 HMGCR HMGN2 HMOX1 HNF1B HNMT HNRNPA0 HNRNPA3 HNRNPH1 HNRNPL HNRNPLL HNRNPM HNRNPR HOMER3 HOOK1 HOOK2 HOXA2 HPS3 HRH1 HS6ST1 HSD11B2 HSD3B7 HSF2 HSPBAP1 HSPG2 HTATIP2 HTRA1 HUNK IBTK ICAM1 ID2 IER3 IFFO2 IFI16 IFI27 IFI44 IFI44L IFIT2 IFIT3 IFITM10 IFITM2 IFITM3 IFNAR2 IFNGR1 IFT122 IFTAP IGDCC3 IGFBP2 IGFBP3 IGFBP4 IGFBP6 IGFBP7 IGFBPL1 IGSF9 IKBIP IKBKE IL11 IL15 IL15RA IL17D IL17RB IL18 IL1A IL1B IL1R1 IL1RAP IL23R IL31RA IL32 IL34 IL4I1 IL4R IL6 IL6ST IL7 ILDR1 ILF2 ILF3 ILKAP IMMP1L ING1 ING3 INIP INKA2 INPP5J INSR IQCB1 IQCC IRAK2 IRF1 IRF2 IRF6 IRS1 ISLR2 ITFG1 ITGA3 ITGA5 ITGA9 ITGAM ITGAV ITGB1 ITGB2 ITGB3 ITGB5 ITGB6 ITPR1 ITPRIP ITPRIPL2 IZUMO1 JADE1 JAG2 JAK1 JAKMIP1 JMY JPH1 KAT6B KCNC1 KCNG3 KCNH2 KCNH8 KCNJ11 KCNJ15 KCNJ16 KCNMB2 KCNQ2 KCTD13 KDELR3 KDF1 KDM1A KDM3A KDM4B KDM5C KDM6A KDM7A KHDRBS1 KHK KHSRP KIAA0586 KIAA0930 KIF15 KIF22 KIF24 KIF5C KIFC3 KIZ KLF8 KLHDC3 KLHL1 KLHL26 KLHL4 KLHL40 KLHL5 KRCC1 KRI1 KRT7 KRT81 KRTCAP3 KSR2 KYNU L2HGDH L3HYPDH LACTB LAMB1 LAMC1 LAMC2 LARGE2 LARP6 LATS2 LDHA LEMD3 LEPR LEPROT LETM2 LGALS1 LHFPL2 LHX6 LIF LIG1 LIG3 LIMK1 LIMK2 LINGO3 LIPA LIPE LITAF LMAN2L LMCD1 LMNB1 LMTK1 LNPK LNX2 LOX LOXL2 LPAR1 LPAR6 LPP LPXN LRATD1 LRBA LRCH4 LRMDA LRP3 LRRC10B LRRC24 LRRC26 LRRC58 LRRC75A LRRC8E LRRFIP1 LRRK1 LRRK2 LSAMP LSM14B LSM4 LSM7 LTBR LUZP1 LXN LY96 LZIC MACF1 MACO1 MACROH2A1 MACROH2A2 MAFK MAGEB3 MAGEF1 MALL MALT1 MAMDC2 MAMLD1 MAN1C1 MAN2A1 MAP1LC3B MAP2K7 MAP3K14 MAP3K7CL MAP3K8 MAP7D1 MAPK13 MAPK8IP2 MAPT MARCHF9 MARCKSL1 MARK1 MARVELD3 MAST1 MAST2 MATCAP1 MATN3 MAU2 MAZ MBD3 MBD4 MBTD1 MCCC1 MCF2L MCF2L2 MCFD2 MCM2 MCM3 MCM4 MCM7 MCMBP MCOLN3 MCU MCUR1 MDFIC MEAF6 MED14 MED26 MED28 MED30 MED9 MEPCE MEST MET MEX3A MFSD1 MGAT4A MGAT4B MGLL MGST1 MICA MICAL2 MICU1 MIGA2 MILR1 MIS12 MIS18A MITF MLKL MMP14 MMP2 MMP7 MNX1 MOCS2 MOK MPND MPP7 MR1 MRC2 MRNIP MSC MSI1 MSI2 MSL2 MSN MSR1 MSRB3 MT1A MT1E MT1M MT2A MTBP MTERF2 MTMR4 MTURN MUTYH MVB12B MVP MXRA7 MYADM MYB MYBL1 MYBL2 MYCL MYH9 MYL12A MYL9 MYLIP MYLK MYO1D MYO1E MYOF MYRF MYRIP NAA16 NAA50 NABP1 NABP2 NAGPA NAMPT NAPB NARF NAV3 NCAPH NCBP1 NCEH1 NCOA5 NCOA6 NCSTN NDST1 NDUFA13 NDUFA7 NDUFA8 NDUFAB1 NDUFS7 NEBL NECTIN1 NECTIN2 NECTIN3 NEDD4 NEK6 NELFCD NELL2 NEMP1 NEMP2 NEURL1 NEURL1B NEXN NF2 NFE2L1 NFKB1 NFKB2 NFKBIA NFKBIE NFKBIZ NFXL1 NIBAN2 NINJ1 NINJ2 NKAIN4 NKD1 NKX3-1 NLRP11 NLRX1 NMB NME7 NMI NMRK2 NNMT NOG NOTCH2 NPAS2 NPC1 NPDC1 NQO1 NR2C2AP NR2F2 NR3C1 NRG1 NRP1 NRP2 NRTN NSG1 NSUN6 NT5DC3 NT5E NTMT2 NTN4 NUDT14 NUP188 NUP210 ODF2 OPN3 OPTN OR56A3 OR6C74 OSBPL10 OSGIN1 OSMR OSTM1 OTUB1 OTUD3 OTULINL OVOL2 P3H1 P3H2 P4HA2 P4HA3 PABPN1 PACS1 PAGR1 PAIP2B PALLD PAN2 PAPLN PAPPA PAPSS2 PAQR4 PARD3 PARD6G PARM1 PARP1 PARP14 PARVA PASK PATZ1 PAXBP1 PAXX PBRM1 PCDHA9 PCDHGA12 PCED1B PCGF3 PCLO PCMTD2 PCNP PCNT PCP4 PCSK1 PCYT1B PDCD1LG2 PDE10A PDE7A PDGFA PDGFC PDIK1L PDLIM2 PDLIM5 PDLIM7 PDRG1 PDXK PDZK1IP1 PEA15 PEAR1 PELO PELP1 PEX1 PF4V1 PFKFB3 PFKP PGAP1 PGM1 PGRMC2 PHF2 PHF8 PHLDA1 PHLDA3 PHLPP1 PHOSPHO2 PI4KA PIAS2 PIAS4 PICALM PIDD1 PIEZO1 PIGB PIGH PIGM PIGP PIK3C2B PIK3CD PIK3R3 PIMREG PIP4K2A PIP4P1 PIP5K1B PITHD1 PKD2 PKIB PKM PKNOX1 PLA2G15 PLAAT3 PLAAT4 PLAGL1 PLAT PLAU PLAUR PLD1 PLD6 PLEC PLEKHA2 PLEKHH3 PLEKHJ1 PLEKHO2 PLIN3 PLK2 PLOD1 PLOD2 PLPP1 PLS3 PLSCR4 PMCH PMEPA1 PML PMP22 PNN PODXL2 POGLUT1 POLD4 POLE POLQ POLR1D POLR2A POLR2H POLR2L PON2 PORCN POU2F1 POU3F1 POU4F1 POU5F1 PPFIA3 PPM1D PPM1E PPM1F PPP1CC PPP1R13B PPP1R18 PPP1R3B PPP1R3C PPP1R3E PPP2R3A PPP2R5E PPP4R3A PRDM10 PRDM2 PRDX1 PRDX2 PRELID3B PREPL PRICKLE2 PRIM1 PRKACA PRKAG2 PRKCA PRKCE PRMT8 PROCR PROSER1 PROX1 PRPF39 PRPH PRPSAP2 PRR14L PRR15L PRSS23 PRUNE1 PSIP1 PSMA5 PSMB10 PSMB8 PSMB9 PSPC1 PTCH1 PTGES PTGR1 PTHLH PTP4A2 PTP4A3 PTPN12 PTPN21 PTPRE PTPRJ PTPRK PTPRM PTPRO PTTG1IP PTX3 PUM2 PVR PWP2 PXDC1 PXYLP1 PYGO2 QKI QSOX1 QTGAL RAB11B RAB11FIP4 RAB11FIP5 RAB13 RAB18 RAB1A RAB25 RAB27A RAB27B RAB31 RAB32 RAB38 RAB39A RAB3A RAB3IP RAB42 RAB8B RAB9A RABGGTA RAC1 RAC2 RAD21 RAD23A RAD23B RAD54L RADIL RAE1 RALB RALGAPA1 RALGDS RALGPS1 RALY RAMP2 RANBP9 RAPGEF4 RAPGEF5 RAPGEFL1 RARRES1 RASA3 RASSF4 RASSF8 RAVER2 RBBP4 RBKS RBM10 RBM12 RBM12B RBM38 RBM39 RBM43 RBM7 RBMS1 RBMS2 RBMS3 RBPMS RECQL4 REEP1 REEP5 RELB RELL1 REPS1 REXO2 RFC3 RFC4 RFXAP RGS14 RGS16 RHBDF2 RHBDL2 RHOC RHPN1 RIBC2 RILPL2 RIMS2 RIMS3 RIMS4 RIN2 RIOK1 RIPK2 RIPOR1 RIPOR2 RIPPLY2 RIT1 RMI1 RMND5A RMND5B RNASEH2A RNASET2 RNF126 RNF138 RNF167 RNF168 RNF207 RNF213 RNF215 RNF38 RNH1 RNLS ROR1 RPA1 RPA2 RPAIN RPL24 RPRD1B RPS15 RPS21 RPS27L RPS28 RPS6KA5 RPS7 RRAD RRAS RRAS2 RSPH3 RSPO3 RSU1 RTL10 RTN1 RTN4 RTP4 RTRAF RUNDC3A RUSC2 S100A11 S100A3 S1PR3 SAA1 SACK1F SAFB SAMD1 SAMD4A SAMD9 SAMD9L SAP30BP SAPCD2 SARM1 SART3 SATB1 SAXO5 SBK1 SBNO2 SCAF4 SCAI SCAPER SCRIB SDCBP SDF4 SDR39U1 SEC11A SEC14L2 SEC23A SEC24D SECISBP2 SELENOM SEMA3C SEMA4B SEMA4D SEMA7A SENP1 SENP7 SEPTIN10 SEPTIN3 SERPINA5 SERPINA6 SERPINB3 SERPINB6 SERPINB8 SERPINB9 SERPINE1 SERPINH1 SET SETD6 SETD7 SETDB1 SFI1 SGF29 SGK1 SGK2 SGMS2 SGTA SH3BGRL SH3BGRL2 SH3GL2 SH3GLB1 SH3GLB2 SH3RF2 SHC1 SHISA4 SIK1 SIMC1 SINHCAF SIX5 SKAP2 SKP2 SLBP SLC12A4 SLC15A3 SLC15A4 SLC16A10 SLC16A3 SLC16A4 SLC22A16 SLC22A23 SLC22A3 SLC22A4 SLC25A11 SLC25A25 SLC25A29 SLC25A30 SLC25A33 SLC25A36 SLC25A37 SLC25A39 SLC25A43 SLC25A45 SLC27A2 SLC27A3 SLC29A2 SLC2A1 SLC2A6 SLC30A3 SLC30A7 SLC35A5 SLC35F3 SLC35F5 SLC35F6 SLC39A1 SLC39A10 SLC39A13 SLC39A3 SLC41A2 SLC41A3 SLC43A3 SLC4A4 SLC4A8 SLC61A1 SLC68A1 SLC6A2 SLC6A6 SLC7A5 SLFN11 SLFN12 SMAD3 SMARCA4 SMARCB1 SMARCC1 SMARCD2 SMC2 SMDT1 SMG7 SMIM10 SMIM43 SMOX SMPD3 SMU1 SNRK SNRNP200 SNRPD1 SNTB2 SNX22 SNX30 SNX33 SNX4 SNX7 SOAT1 SOCS3 SOCS4 SORBS3 SOWAHA SOX5 SP100 SP110 SP4 SP8 SPART SPAST SPATA20 SPEN SPG7 SPHK1 SPICE1 SPINK13 SPINK2 SPOCD1 SPP1 SPPL2B SPTLC3 SQOR SQSTM1 SRGN SRRM1 SRRM4 SRRT SRSF3 SRSF5 SRSF6 SRSF7 SRXN1 SS18L1 SSBP3 SSPN ST18 ST3GAL1 ST3GAL2 STAC STAG2 STAM2 STARD7 STARD8 STAT1 STAT4 STC1 STEAP1 STEAP2 STING1 STK17A STMN2 STRBP STX11 STX4 STYXL1 SUDS3 SUGP1 SUMF1 SUPT16H SURF2 SUZ12 SVIP SVOP SWSAP1 SYDE1 SYK SYNC SYNE1 SYNE2 SYNE4 SYNJ2BP SYNPO SYP SYT12 SYT2 SYT7 SYTL1 SYTL3 TACC1 TACR2 TAF5 TAGLN TALDO1 TANK TAP1 TAP2 TAPBP TBC1D2 TBC1D30 TBC1D9 TBCCD1 TBXAS1 TCEAL2 TCERG1L TCF20 TCF3 TCIRG1 TCN2 TDG TEAD2 TECR TEDC2 TEF TENT4A TESK2 TET3 TEX10 TFAP4 TFDP1 TFPI TFPI2 TGFA TGFB1 TGFB1I1 TGFB2 TGFBI TGFBR2 TGM2 TGOLN2 THAP9 THBD THBS1 THEM6 THOP1 THSD4 TIAM1 TIGD3 TIMELESS TIMM13 TIMP1 TIMP2 TKT TLR1 TLR3 TLX3 TM2D2 TM4SF1 TM4SF18 TM7SF2 TMBIM1 TMED5 TMEM106A TMEM108 TMEM109 TMEM125 TMEM140 TMEM150C TMEM18 TMEM184A TMEM184B TMEM184C TMEM198 TMEM260 TMEM38A TMEM52 TMEM63C TMEM64 TMEM71 TMEM74B TMEM92 TMEM97 TMOD3 TMPO TMSB10 TMSB4X TNC TNFAIP1 TNFAIP2 TNFAIP3 TNFAIP6 TNFRSF10A TNFRSF10B TNFRSF10D TNFRSF12A TNFRSF1A TNFRSF9 TNFSF10 TNFSF13B TNFSF9 TNIP1 TNK2 TNNC2 TNPO2 TNRC6C TNS3 TOE1 TOMM70 TONSL TOP3A TOPBP1 TOR2A TOR4A TP53I11 TP73 TPCN1 TPD52 TPK1 TPM1 TPPP TPPP2 TPRN TRA2B TRADD TRAF1 TRAM1 TRAM2 TRHDE TRIM16 TRIM24 TRIM33 TRIM36 TRIM38 TRIM47 TRIM5 TRIM6 TRIM67 TRIM8 TRIP4 TRIR TRMT10C TRPV4 TRRAP TSEN54 TSPAN4 TSPO TSPYL2 TSR2 TSTD1 TTC23 TTI1 TUBB6 TXLNG TXNDC16 TYMP U2AF1 UACA UBA52 UBAC1 UBASH3B UBE2C UBE2H UBE2L6 UBE2Z UBR7 UBTFL1 UCKL1 UCN2 UEVLD UGCG UGDH UGT2B7 UMPS UNC5A UNC5B UNG UPF1 UPK1B UPP1 UROS USB1 USF3 USO1 USP21 USP22 USP25 USP30 USP7 UXS1 VAMP3 VAMP5 VASH2 VCAM1 VCAN VCL VCPKMT VEGFC VGF VIM VNN1 VPS18 VRK1 VSIG1 VSIR WASF3 WASHC2C WASHC4 WDR18 WDR25 WDR5B WDR6 WDR89 WEE1 WIPF1 WIZ WNK2 WNT11 WRAP73 WTIP WWTR1 XAF1 XK XRCC2 XYLT1 YBX2 YEATS4 YIPF5 YJU2 YPEL1 YTHDF1 ZBTB11 ZBTB12 ZBTB38 ZBTB39 ZBTB5 ZBTB6 ZC3H12A ZC3HAV1 ZCCHC24 ZCCHC3 ZDHHC13 ZDHHC23 ZDHHC7 ZFP3 ZFP36L1 ZFP62 ZMYM2 ZMYND19 ZNF101 ZNF124 ZNF136 ZNF138 ZNF16 ZNF165 ZNF184 ZNF189 ZNF219 ZNF232 ZNF253 ZNF266 ZNF3 ZNF317 ZNF319 ZNF322 ZNF324 ZNF335 ZNF35 ZNF367 ZNF431 ZNF445 ZNF473 ZNF48 ZNF483 ZNF490 ZNF491 ZNF510 ZNF519 ZNF551 ZNF557 ZNF559 ZNF562 ZNF564 ZNF57 ZNF589 ZNF594 ZNF627 ZNF639 ZNF646 ZNF664 ZNF670 ZNF700 ZNF708 ZNF711 ZNF74 ZNF740 ZNF764 ZNF77 ZNF782 ZNF79 ZNF791 ZNF821 ZNF92 ZNHIT3 ZP1 ZSCAN16 ZSCAN20 ZSWIM3 ZXDC ZYX
